Paper: PMC9515651
Source: Rummagene, which extracts columns of genes from supplementary tables. Genes are given as human symbols even where the study used another organism, and not in the table's order.

Column: Table_1.xls-DEGs_NC_vs_NC_H2O2-Unnamed_2
Caption: method with GAPDH as the reference gene. The primer sequences used are shown in **Supplementary Table 1**  Click here for additional data file
Genes (275): ACACA, ADARB1, ADGRE5, AGRN, AK6, AMOTL2, ANLN, ANO8, ANP32E, AP3S2, ARHGAP11A, ARHGAP19, ARHGAP45, ARHGEF39, ARL6IP1, ARL6IP6, ASF1B, ATL3, ATP6V1G1, AURKA, AURKB, BFAR, BICC1, BMP2, BORA, BRD8, BUB1, BUB1B, C13orf46, CAMK1D, CARMIL1, CBX5, CCDC18, CCN1, CCN2, CCNA2, CCNB1, CCNB2, CCNE2, CCNF, CCNG2, CDC20, CDC25A, CDC25C, CDC6, CDCA2, CDCA3, CDCA5, CDCA8, CDK5RAP2, CDR2, CDT1, CENPA, CENPE, CENPF, CEP55, CES2, CHAF1A, CHD2, CIT, CKAP2, CKAP2L, CKAP5, CKS2, CPS1, CRISPLD2, CSTF3, DAB2, DBF4, DEGS1, DEPDC1, DEPDC1B, DHFR, DLGAP5, DNAJA1, DPYSL2, DTL, DTX4, DYNC1H1, E2F1, E2F2, ECT2, EGR1, EHBP1, ESPL1, EXOC4, EXOC6B, FAF1, FAM111B, FAM53C, FEN1, FLNA, FOS, FOSB, FZR1, G2E3, GAS2L3, GCLC, GCLM, GCN1, GCNT3, GNPDA1, GPSM2, GRIK5, GTSE1, H1-0, H2AX, HAP1, HJURP, HMGB2, HMMR, HMOX1, HPDL, HSPB8, HSPG2, IER2, IER3, INCENP, IQGAP3, ITGB4, JAZF1, JUN, JUNB, KAZALD1, KDM5B, KIF11, KIF14, KIF18A, KIF18B, KIF20A, KIF20B, KIF21B, KIF22, KIF23, KIF2C, KIF4A, KIFC1, KLF6, KLHL11, KLHL21, KNSTRN, KPNA2, LAMA5, LAMB1, LITAF, LOC389831, LRP1, M6PR, MAFG, MAMDC4, MAP1LC3B, MCM10, MCM2, MDM4, MED12, MED29, MID1, MKI67, MNT, MSH6, MTARC1, MTCL2, MYOF, NCAPD2, NCAPG, NCOA7, NDC80, NDE1, NEURL1B, NFAT5, NFIA, NFYA, NLRP1, NOL9, NR2F1, NUF2, NUP210, NUSAP1, ORC1, OSGIN1, PAPPA2, PCNA, PDCD6, PDE4D, PDK4, PHLDA1, PIEZO1, PIF1, PILRB, PIP5KL1, PLK1, PNMA1, PNN, PPFIBP1, PPIF, PPL, PRC1, PRR11, PSMC3IP, PSRC1, PYURF, RACGAP1, RBM14, RBMS2, RBMX, RGPD5, RGS3, RPS23, RRM2, RTEL1, RUMY1, RUMY2, RUMY3, RUMY4, RXYLT1, SACK1D, SAFB, SAPCD2, SGO2, SH3RF2, SKIDA1, SLBP, SLC35A2, SLC9A3, SNTB2, SPAG5, SPDL1, SPINK5, SPRY2, SPTAN1, SQSTM1, SRGAP2, SRGAP2C, SRXN1, STAG1, STARD8, SYNM, TACC3, TBCD, TBL1XR1, TBX3, TFAP2A, TFRC, THADA, TIPE1, TLN1, TM4SF1, TNFRSF14, TNS3, TOP2A, TPX2, TROAP, TTK, TUBB3, TXNIP, TXNRD1, UACA, UBALD2, UBE2C, UGDH, UNG, UNKL, UQCC1, USP9X, WDR74, WNK4, ZBED1, ZBTB21, ZCWPW1, ZDHHC11, ZMYND19, ZNF121, ZNF367, ZNF652, ZNF704

Column: Data_Sheet_1.docx-0-Genes
Caption: (Figures 2A–F). The interaction between these targets and NF-κB p65, IL-6 is shown in **Supplementary Figure 1**  Click here for additional data file
Genes (12): ABCC2, ACACA, CENPF, CPS1, GAPDH, GCLM, ME1, MKI67, NQO1, PRR11, TKT, TOP2A

Column: Table_2.xls-DEGs_NC_H2O2_vs_GCNY-Unnamed_2
Caption: Click here for additional data file
Genes (58): ACACA, AHNAK, ALPP, ARMCX5-GPRASP2, ASPM, B2M, BRI3, C1orf122, CENPF, CEP350, CHML, COX4I1, COX6B1, CPS1, CRIP1, CRIP2, CSRP1, EEF1A1, EIF4B, HLA-B, HLTF, HSP90AA1, HSPA1A, HSPA8, HUWE1, IFITM2, IFITM3, IQGAP1, KNTC1, LGALS3, LOC102723728, MKI67, MYL9, MYO10, NBPF14, NFKB2, OAZ1, OGT, PPP1R14B, PRKDC, PRR11, RAB5IF, RAN, RANBP2, S100A16, S100A4, S100A6, SERF2, SH3BGRL3, SKIC3, SLC38A1, SNRPB, TAF10, TANC2, TMED9, TMSB10, TOP2A, TRPM7
